Gene lists read by software from the paper's tables and supplementary files (Rummagene). Names were converted to human gene symbols, whatever the organism studied; row order is not kept.

Genes (114): PPP2R1A, LMNA, RPUSD4, RPL13A, ATP5MJ, CKS1B, ECI1, SLC16A8, CCT8, IGF2BP3, PRMT2, RPS21, CHST11, NUP85, SNRPD3, COL5A1, TMSB10, ANKRD11, LAMA4, RRP1B, NUP214, HSPG2, ACTB, CCDC28B, FRMD5, RPL19, RPL31, AKT2, RBM8A, COMT, IPO11, CRLF1, WWOX, DDX39A, COX16, DCXR, HRAS, STK24, CNFN, LRRC28, MRPS7, CKB, ACTN1, RPL23A, IMPA2, RBM4, RPS12, LGALS1, EEF1D, COX6A1, DDX19A, RXRA, CADM1, DNAAF9, FMO5, SLC61A1, EEF2K, CDKN2C, STAT3, RPS6, RBM4B, EIF4G3, ARPC2, RPS17, ACTG1, RPS27, FCMR, INTS1, NSUN5, VPS28, RALY, UBA52, BCAT2, SHMT2, PRKCSH, GOSR2, FN1, KDM4C, NDUFV1, ANXA2, GPR108, NDUFS7, PPP1R12B, CUTA, RPS14, NFIC, CSNK2A2, ADAMTS20, CLPTM1L, ATAD3A, FKBP7, TCIRG1, SLC20A2, ACTA1, COXFA4, BAHD1, TSPAN9, GPC1, ARID4B, RPLP1, SRSF3, SIVA1, RPL13, BCAS3, TNPO3, RCC1L, ZNF449, CDC34, EIF3H, PPL, MAP1S, TESK1, PDZD2, P3H4
Column: 12885_2013_Article_4788.nxml--Gene_symbol
Caption: A subtractive cDNA library of PR was generated. 126 selected clones were sequenced (Table **4**)  Identification of genes differentially expressed by SSH in PRACTA1ACTBACTG1ACTN1ADAMTS20AKT2ANKRD11ANXA2ARID4BARPC2ATAD3AATP5I///MFSD7BAHD1BCAS3BCAT2C14orf112C14orf2C20orf194CADM1CCDC28BCCT8CDC34CDKN2CCHST11CKBCKS1BCLPTM1LCNFNCOL5A1COMTCOX6A1CRLF1CSGlcA-TCSNK2A2CUTADCIDCXRDDX19ADDX19A///DDX19BDDX39EEF1DEEF2KEIF3HEIF4G3FAIM3FKBP7FKSG30FMO5FN1FRMD5GOSR2GPC1GPR108hCG_16001///hCG_2001000///RPL23AHRASHSPG2IGF2BP3IMPA2INTS1IPO11JMJD2CKIAA0999LAMA4LGALS1LMNALOC441876///RPS16LRRC28MAP1SMAPK3 (ERK1)MFSD5MRPS7NDUFA4NDUFS7NDUFV1NFICNSUN5NSUN5BNSUN5CNUP214NUP85PDZD2PPLPPP1R12BPPP2R1APRKCSHPRMT2RALYRBM4RBM4BRBM8ARPL13RPL13ARPL19RPL23ARPL31RPLP1RPS12RPS14RPS17RPS21RPS27RPS6RPUSD4RRP1BRXRASC65SFRS3SHMT2SIVA1SLC16A8SLC20A2SNRPD3STAT3STK24TCIRG1TESK1TMSB10TNPO3TSPAN9UBA52VPS28WBSCR16WWOXXAGE1///XAGE1B///XAGE1C///XAGE1D///XAGE1EZNF449

Paper: PMC4150966
